Paper: PMC9452731
Source: Rummagene, which extracts columns of genes from supplementary tables. Genes are given as human symbols even where the study used another organism, and not in the table's order.

Column: Table4.DOC-0-Gene
Caption: Click here for additional data file
Genes (71): AKT3 AMPD2 ASPM ASXL1 ASXL3 ATR CASK CCDC47 CDK5RAP2 CENPF CEP152 CEP63 CPAP CSNK2A1 DONSON DYNC1H1 DYRK1A EFTUD2 EXOSC3 GFM1 GPT2 KATNB1 KIF11 LIG4 MBD5 MED17 MFSD2A MRE11 MYCN MYO18B NCAPD3 NDE1 NHEJ1 OPHN1 PAFAH1B1 PCDH12 PCLO PCNT PHGDH PLK4 PNKP POMT1 PQBP1 RARS2 RTTN SEPSECS SLC1A4 SMARCA2 SMARCE1 SOX11 STAG2 STAMBP STIL TBC1D20 TBC1D23 THOC6 TMTC3 TOE1 TOP3A TRMT10A TSEN54 TUBGCP4 TUBGCP6 UBE3B VARS1 VRK1 WDR62 WDR73 XRCC4 ZNF148 ZNF335
